Gene lists read by software from the paper's tables and supplementary files (Rummagene). Names were converted to human gene symbols, whatever the organism studied; row order is not kept.

Genes (392): ABCG2, ABRACL, ABT1, ACBD5, ADH6, ADNP, ADORA3, ADSS2, ALDH9A1, ANAPC16, ANO5, ANP32B, ANXA1, ANXA2, ANXA5, APOA4, APOBEC3D, ARHGAP42, ARHGEF6, ARL1, ARL5B, ARMC9, ARPC5L, ATG3, ATP5F1A, ATP5ME, ATP6V1B2, AUNIP, BAG5, BAZ1B, BCCIP, BEX2, BHLHE22, BIRC3, BMAL1, BUB3, C1QL3, C1orf162, C3orf38, C9orf40, CASP1, CCDC12, CCDC43, CCDC50, CCT5, CCT7, CD2BP2, CD3D, CD48, CDC37L1, CDC40, CDC5L, CEBPG, CENPQ, CERT1, CETN3, CFAP298, CHCHD7, CHORDC1, CINP, CNIH1, CNIH4, CNOT8, COMMD3, COPB2, COX16, COX6A1, COX6C, CPSF6, CRLF3, CRYBG1, CUL1, CYRIA, DCPH1, DCTPP1, DDX1, DDX10, DDX24, DECR1, DESI1, DHX15, DIS3, DKK1, DZANK1, EBNA1BP2, ECH1, ECI2, EEF1AKMT2, EIF2S3, EIF3H, EIF3M, EMB, ENY2, FABP5, FAM162A, FAM199X, FBXO3, FBXO45, FEM1C, FH, FUBP3, FUT2, GAPT, GEMIN6, GGCT, GHITM, GINS2, GLO1, GLRX, GON7, GOPC, GTSF1, GYPB, H1-5, H2AC12, H2BC13, H4C1, H4C16, H4C5, H4C6, H4C9, HCCS, HDAC2, HINT1, HINT3, HLA-DRA, HMGB2, HMGN2, HMGN3, HNRNPA2B1, HNRNPAB, HNRNPDL, HNRNPF, HNRNPUL2, HSP90AB1, HSPA1B, HSPE1, HSPH1, IAH1, ID1, IER3IP1, IKZF5, INIP, INTS14, IPO5, IPO8, ISY1, KBTBD6, KHDRBS1, KLHL11, KRCC1, LACC1, LAX1, LEO1, LGALS1, LIX1L, LPXN, LRIF1, LRRC58, LSM5, LSM6, LSM7, LTA4H, LTV1, LY86, LYSET, MAD2L1, MAGEF1, MAP3K1, MAP3K7, MARCHF1, MAT2A, MCMBP, MED18, MED28, MED6, MED8, METAP1, MFAP1, MIS18A, MMUT, MPLKIP, MRFAP1L1, MRO, MRPL16, MRPL20, MRPL27, MRPL3, MRPL32, MRPL42, MRPL50, MRPL53, MRPL57, MRPS16, MRPS23, MRPS25, MSL3, MTARC2, MTIF3, MTMR6, MYL11, NARS1, NBPF10, NCBP2, NDUFA12, NDUFA13, NDUFA2, NDUFAB1, NDUFB10, NDUFS6, NECAP1, NLRC4, NME2, NOAZFP, NOL7, NOP16, NUP160, NUP37, PABIR1, PARP14, PBDC1, PCDH11Y, PDAP1, PEBP1, PFDN2, PFDN6, PHF6, PI4K2B, PLAC8, PLEKHA1, PM20D2, POGLUT3, POLR1D, POLR2K, POLR2L, POLR3K, POMP, POP5, PPP2CB, PPWD1, PRDX3, PRPF4, PRPS1, PSMA4, PSMB7, PSMD12, PSMD13, PUDP, PURB, RAB22A, RAB29, RAB39A, RAB9A, RABGGTB, RAE1, RANBP2, RBL2, RBM3, RBPJ, RCBTB2, RGS5, RIDA, RLIG1, RNF146, RNF182, RNF7, ROMO1, RPL26L1, RPRD2, RPS6KA3, RRAGC, RRN3, RSL1D1, SAMHD1, SASS6, SCAF11, SCIMP, SDHAF3, SEC61B, SEM1, SERPINB8, SFPQ, SHLD3, SIRT1, SKA1, SKIC8, SKIL, SLC25A24, SLC25A46, SLC27A2, SLC36A4, SLC38A1, SLIRP, SLU7, SMIM14, SMIM20, SMIM26, SNRPB, SNRPB2, SNRPF, SNX2, SNX5, SON, SP4, SREK1, SRP72, SS18L2, STAMBP, STN1, STX8, STYX, SULT2A1, SUPT16H, SYNCRIP, TAF11, TAF13, TAF1A, TARS1, TASL, TAX1BP1, TBC1D12, TCFL5, TDRD7, TES, TFEC, TGS1, THRAP3, TIMM10B, TIMM9, TMEM170B, TMEM216, TMEM243, TNKS2, TOMM20, TOMM22, TOP2B, TP53INP1, TP53RK, TPD52L1, TPH1, TRAF3IP3, TRAPPC2B, TRAT1, TRIAP1, TRIM23, TRIM38, TRMT112, TRMT6, TXNDC17, U2SURP, UBE2I, UBE2N, UBLCP1, UBTD2, UHMK1, UNC119B, UQCRB, UQCRFS1, UQCRQ, USP28, UTP14A, UTP23, VBP1, VCPIP1, VDAC2, VHL, VMA12, VPS36, WDR36, WDR89, XRCC4, XRCC5, XRN2, YBEY, ZBTB33, ZBTB6, ZNF10, ZNF100, ZNF101, ZNF146, ZNF180, ZNF217, ZNF256, ZNF33A, ZNF407, ZNF681, ZNF75A, ZNF770, ZNHIT6, ZRANB2, ZSCAN23, ZXDB
Column: abb1654_Data_file_S2.xlsx-Cluster_1_gene_list-Cluster_1
Caption: Data file S2

Genes (390): ABCG2, ABRACL, ABT1, ACBD5, ADH6, ADNP, ADORA3, ADSS2, ALDH9A1, ANAPC16, ANO5, ANP32B, ANXA1, ANXA2, ANXA5, APOA4, APOBEC3D, ARHGAP42, ARHGEF6, ARL1, ARL5B, ARMC9, ARPC5L, ATG3, ATP5F1A, ATP5ME, ATP6V1B2, AUNIP, BAG5, BAZ1B, BCCIP, BEX2, BHLHE22, BIRC3, BMAL1, BUB3, C1QL3, C1orf162, C3orf38, C9orf40, CASP1, CCDC12, CCDC43, CCDC50, CCT5, CCT7, CD2BP2, CD3D, CD48, CDC37L1, CDC40, CDC5L, CEBPG, CENPQ, CERT1, CETN3, CFAP298, CHCHD7, CHORDC1, CINP, CNIH1, CNIH4, CNOT8, COMMD3, COPB2, COX16, COX6A1, COX6C, CPSF6, CRLF3, CRYBG1, CUL1, CYRIA, DCPH1, DCTPP1, DDX1, DDX10, DDX24, DECR1, DESI1, DHX15, DIS3, DKK1, DZANK1, EBNA1BP2, ECH1, ECI2, EEF1AKMT2, EIF2S3, EIF3H, EIF3M, EMB, EMG1, ENY2, FABP5, FAM162A, FAM199X, FBXO3, FBXO45, FEM1C, FH, FUBP3, FUT2, GAPT, GEMIN6, GGCT, GHITM, GINS2, GLO1, GLRX, GON7, GOPC, GTSF1, GYPB, H1-5, H2AC12, H2BC13, H3C4, H4C1, H4C16, H4C5, H4C6, H4C9, HCCS, HDAC2, HINT1, HINT3, HLA-DRA, HMGB2, HMGN2, HMGN3, HNRNPA2B1, HNRNPAB, HNRNPDL, HNRNPF, HNRNPUL2, HSP90AB1, HSPE1, HSPH1, IAH1, IER3IP1, IKZF5, INIP, INTS14, IPO5, IPO8, ISY1, KBTBD6, KHDRBS1, KLHL11, KRCC1, LACC1, LAX1, LEO1, LGALS1, LIX1L, LPXN, LRIF1, LRRC58, LSM5, LSM6, LSM7, LTA4H, LTV1, LY86, LYSET, MAD2L1, MAGEF1, MAP3K1, MAP3K7, MAT2A, MCMBP, MED18, MED28, MED6, MED8, METAP1, MFAP1, MIS18A, MMUT, MPLKIP, MRFAP1L1, MRO, MRPL16, MRPL20, MRPL27, MRPL3, MRPL32, MRPL42, MRPL50, MRPL53, MRPL57, MRPS16, MRPS23, MRPS25, MSL3, MTIF3, MTMR6, MYL11, NARS1, NCBP2, NCOR2, NDUFA12, NDUFA13, NDUFA2, NDUFAB1, NDUFB10, NDUFS6, NECAP1, NLRC4, NME2, NOAZFP, NOL7, NOP16, NUP160, NUP37, PABIR1, PARP14, PBDC1, PCDH11Y, PDAP1, PEBP1, PFDN2, PFDN6, PHF6, PI4K2B, PLAC8, PLEKHA1, PM20D2, POGLUT3, POLR1D, POLR2K, POLR2L, POLR3K, POMP, POP5, PPP2CB, PPWD1, PRDX3, PRPF4, PRPS1, PSMA4, PSMB7, PSMD12, PSMD13, PUDP, PURB, RAB22A, RAB29, RAB39A, RAB9A, RABGGTB, RAE1, RANBP2, RBL2, RBM3, RBPJ, RCBTB2, RGS5, RIDA, RLIG1, RNF146, RNF182, RNF7, ROMO1, RPL26L1, RPRD2, RPS6KA3, RRAGC, RRN3, RSL1D1, SAMHD1, SASS6, SCAF11, SCIMP, SDHAF3, SEC61B, SEM1, SERPINB8, SFPQ, SIRT1, SKA1, SKIC8, SKIL, SLC25A24, SLC25A46, SLC27A2, SLC36A4, SLC38A1, SLIRP, SLU7, SMIM14, SMIM20, SMIM26, SNRPB, SNRPB2, SNRPF, SNX2, SNX5, SON, SP4, SREK1, SRP72, SS18L2, STAMBP, STN1, STX8, STYX, SULT2A1, SUPT16H, SYNCRIP, TAF11, TAF13, TAF1A, TARS1, TASL, TAX1BP1, TBC1D12, TCFL5, TDRD7, TES, TFEC, TGS1, THRAP3, TIMM10B, TIMM9, TMEM170B, TMEM216, TMEM243, TNKS2, TOMM20, TOMM22, TOP2B, TP53INP1, TP53RK, TPD52L1, TPH1, TRAF3IP3, TRAPPC13, TRAPPC2B, TRAT1, TRIAP1, TRIM23, TRIM38, TRMT112, TRMT6, TXNDC17, U2SURP, UBE2I, UBE2N, UBLCP1, UBTD2, UHMK1, UNC119B, UQCRB, UQCRFS1, UQCRQ, USP28, UTP14A, UTP23, VBP1, VCPIP1, VDAC2, VHL, VMA12, VPS36, WDR36, WDR89, XRCC4, XRCC5, XRN2, YBEY, ZBTB33, ZBTB6, ZNF10, ZNF100, ZNF101, ZNF146, ZNF180, ZNF217, ZNF256, ZNF33A, ZNF407, ZNF681, ZNF75A, ZNF770, ZNHIT6, ZRANB2, ZSCAN23, ZXDB
Column: abb1654_Data_file_S2.xlsx-Cluster_1_gene_list-Unnamed_1
Caption: Data file S2

Genes (151): ABAT, ABI2, ABTB3, ADCY3, AGPAT1, ANAPC5, ARPC1B, ASAP2, ATF4, BANK1, BICD1, BIN2, BMP8B, BSCL2, C12orf75, CA5A, CALD1, CALM3, CCDC92, CD68, CDIP1, CELF2, CERS2, CETP, CHADL, CLIC4, CLIP1, CLMN, CPNE5, CPT1A, CRAT, CRYL1, CST3, CYB5D2, DAG1, DAP, DEDD, DGKG, DMTN, DNAAF3, DRC7, EMD, ENTPD5, F11R, FAH, FAM20B, FAXDC2, FBXL4, FHL1, GFAP, GNAS, GP5, GPX1, GUCY1A1, HPGD, HTATIP2, ICAM2, ID1, IGSF9B, ILK, INSIG1, KCNQ4, KIFC3, LAMTOR1, LAT, LHFPL2, LMNA, LOXHD1, LPAR5, LRBA, LRRC8D, MAGI2, MARCHF2, MIGA2, MINDY1, MLC1, MLLT11, MPST, MSANTD3, MTFR1L, MTMR12, MYL9, NCK2, NDUFAF3, NPEPPS, NRGN, NUCB1, ODC1, OXTR, PARVB, PCMT1, PEDS1, PLA2G12A, PPIF, PRKAR1B, PROSER2, PRR16, PRR7, PRRT3, PTGIR, PTGS1, PTK7, PTPRN, PYCR2, RAB1B, RAB32, RAB4A, RAB6B, RASGRP2, RTN2, SEC14L1, SEMA4D, SEPTIN4, SEPTIN6, SERPINE1, SLA2, SLC18A3, SLC39A3, SLC45A3, SLC9A1, SMAD2, SMIM3, SNAP23, SRC, SRPRA, ST3GAL3, ST6GAL1, ST7, STK24, STRN4, TAGLN2, TBXA2R, TGFB1, TMBIM1, TMED3, TMEM108, TMEM163, TMEM219, TMEM63A, TPM4, TSPAN32, TSPAN33, TUBA1C, UBXN11, VGLL4, VWA5A, VWF, WIPF1, XPNPEP1, YIF1B, ZNF664
Column: abb1654_Data_file_S2.xlsx-CLuster_2_gene_list-Cluster_2
Caption: Data file S2

Genes (146): ABAT, ABI2, ABTB3, ADCY3, AGPAT1, ANAPC5, ARPC1B, ASAP2, ATF4, BANK1, BICD1, BIN2, BMP8B, BSCL2, C12orf75, CA5A, CALD1, CCDC92, CD68, CDIP1, CELF2, CERS2, CETP, CHADL, CLIC4, CLIP1, CLMN, CPNE5, CPT1A, CRAT, CRYL1, CST3, CYB5D2, DAG1, DAP, DEDD, DGKG, DMTN, DNAAF3, DRC7, EMD, ENTPD5, F11R, FAH, FAM20B, FAXDC2, FBXL4, FHL1, GFAP, GNAS, GP5, GPX1, GUCY1A1, HPGD, HTATIP2, ICAM2, IGSF9B, ILK, INSIG1, KCNQ4, KIFC3, LAMTOR1, LAT, LHFPL2, LMNA, LOXHD1, LPAR5, LRBA, LRRC8D, MAGI2, MIGA2, MINDY1, MLC1, MLLT11, MPST, MSANTD3, MTFR1L, MTMR12, MYL9, NCK2, NDUFAF3, NPEPPS, NRGN, NUCB1, ODC1, OXTR, PARVB, PCMT1, PEDS1, PLA2G12A, PPIF, PRKAR1B, PROSER2, PRR16, PRR7, PRRT3, PTGIR, PTGS1, PTK7, PTPRN, PYCR2, RAB1B, RAB32, RAB4A, RAB6B, RASGRP2, RTN2, SEC14L1, SEMA4D, SERPINE1, SLA2, SLC18A3, SLC39A3, SLC45A3, SLC9A1, SMAD2, SMIM3, SNAP23, SRC, SRPRA, ST3GAL3, ST6GAL1, ST7, STK24, STRN4, TAGLN2, TBXA2R, TGFB1, TMBIM1, TMED3, TMEM108, TMEM163, TMEM219, TMEM63A, TPM4, TSPAN32, TSPAN33, TUBA1C, UBXN11, VGLL4, VWA5A, VWF, WIPF1, XPNPEP1, YIF1B, ZNF664
Column: abb1654_Data_file_S2.xlsx-CLuster_2_gene_list-Unnamed_1
Caption: Data file S2

Genes (187): ABCC10, ABCC8, ACAN, ACTL7B, ADAMTS10, ADAMTS4, ADCY4, ADGRV1, APC2, ARHGEF4, ARL10, ASIC1, ASPNAT, ATP10B, ATP1A2, ATP2B2, BSN, C4orf54, C6orf132, CACNA1A, CACNA1C, CACNA1G, CACNA1I, CACNG8, CAND2, CCDC78, CDH8, CELSR2, CELSR3, CEP170B, CERCAM, CFAP65, CGREF1, CHDH, CHRM1, CHRNA4, CHRNB2, CMYA5, CNTN2, COBL, COL27A1, CROCC2, CSMD1, CSMD2, CSPG4, DAAM2, DENND2B, DISP2, DNAH9, DNHD1, DPP6, DUOX2, ELFN1, ELFN2, EPPK1, ERBB4, ERVW-1, ESR1, FAM186A, FAT1, FAT2, FAT3, FEM1A, FREM2, FREM3, FRMPD1, FSIP2, GPR179, GREB1, GRIK3, GRIN1, GRIN2A, GRIN2B, GRIN2C, GRM1, GRM4, GRM6, HCN3, HCN4, HMGA2, HRNR, HSPG2, ID1, IGFN1, ISLR2, IYD, JPH3, KCNC1, KCNG4, KCNJ12, KCNJ9, KCNQ3, KIAA1614, KIF1A, KPRP, KRT15, LONRF2, LRRC15, LRRN2, LRTM3, LZTS1, MASP1, MC1R, MST1, MUC16, MUC17, MUC19, MUC2, MUC22, MUC3A, MUC4, MUC5AC, MUC6, MYH7B, MYO15A, NACAD, NCKAP5, NFASC, NFATC4, NHERF4, NPAP1, NPAS4, NRXN1, NRXN2, NRXN3, NTRK3, ONECUT2, OTOG, PALM3, PAX6, PCARE, PCLO, PDE1C, PDE4C, PDE4DIP, PDE6A, PDZD2, PEG3, PGR, PKD1, PLCE1, PLIN4, PLOD3, PLXNA2, PNMA8B, PPFIA4, PTPN5, PTPRU, RAB3B, RNFT2, RTL1, RYR1, SALL1, SCNN1A, SEMA6B, SEZ6, SHISA6, SHISA7, SHISA9, SHROOM3, SKOR1, SLC1A2, SLC22A8, SLC5A9, SLC6A17, SLC8A2, SLCO5A1, SPEG, SPTBN4, TCHH, TENM3, THSD4, TLCD2, TMEM120B, TMEM132D, TNNI1, TRIM29, TRIM67, TTBK1, USH2A, VANGL2, WDR87, WNT5A, XIRP1, XKR4, ZFHX2, ZFHX4
Column: abb1654_Data_file_S2.xlsx-Cluster_3_gene_list-Cluster_3
Caption: Data file S2

Genes (186): ABCC10, ABCC8, ACAN, ACTL7B, ADAMTS10, ADAMTS4, ADCY4, ADGRV1, APC2, ARHGEF4, ARL10, ASIC1, ASPNAT, ATP10B, ATP1A2, ATP2B2, BSN, C4orf54, C6orf132, CACNA1A, CACNA1C, CACNA1G, CACNA1I, CACNG8, CAND2, CCDC78, CDH8, CELSR2, CELSR3, CEP170B, CERCAM, CFAP65, CGREF1, CHDH, CHRM1, CHRNA4, CHRNB2, CMYA5, CNTN2, COBL, COL27A1, CROCC2, CSMD1, CSMD2, CSPG4, DAAM2, DENND2B, DISP2, DNAH9, DNHD1, DPP6, DUOX2, ELFN1, ELFN2, EPPK1, ERBB4, ERVW-1, ESR1, FAM186A, FAT1, FAT2, FAT3, FEM1A, FREM2, FREM3, FRMPD1, FSIP2, GPR179, GREB1, GRIK3, GRIN1, GRIN2A, GRIN2B, GRIN2C, GRM1, GRM4, GRM6, HCN3, HCN4, HMGA2, HRNR, HSPG2, IGFN1, ISLR2, IYD, JPH3, KCNC1, KCNG4, KCNJ12, KCNJ9, KCNQ3, KIAA1614, KIF1A, KPRP, KRT15, LONRF2, LRRC15, LRRN2, LRTM3, LZTS1, MASP1, MC1R, MST1, MUC16, MUC17, MUC19, MUC2, MUC22, MUC3A, MUC4, MUC5AC, MUC6, MYH7B, MYO15A, NACAD, NCKAP5, NFASC, NFATC4, NHERF4, NPAP1, NPAS4, NRXN1, NRXN2, NRXN3, NTRK3, ONECUT2, OTOG, PALM3, PAX6, PCARE, PCLO, PDE1C, PDE4C, PDE4DIP, PDE6A, PDZD2, PEG3, PGR, PKD1, PLCE1, PLIN4, PLOD3, PLXNA2, PNMA8B, PPFIA4, PTPN5, PTPRU, RAB3B, RNFT2, RTL1, RYR1, SALL1, SCNN1A, SEMA6B, SEZ6, SHISA6, SHISA7, SHISA9, SHROOM3, SKOR1, SLC1A2, SLC22A8, SLC5A9, SLC6A17, SLC8A2, SLCO5A1, SPEG, SPTBN4, TCHH, TENM3, THSD4, TLCD2, TMEM120B, TMEM132D, TNNI1, TRIM29, TRIM67, TTBK1, USH2A, VANGL2, WDR87, WNT5A, XIRP1, XKR4, ZFHX2, ZFHX4
Column: abb1654_Data_file_S2.xlsx-Cluster_3_gene_list-Unnamed_1
Caption: Data file S2

Genes (64): ACTN4, ADRA2C, AGFG2, AHNAK, AMBRA1, ANKRD6, ARRDC1, CHMP1A, CLTB, CORO1A, CORO1B, CSNK1D, DENND1C, DUSP6, EEF2K, ERCC2, FBXO44, GRK2, HERC2, ID1, IKZF1, IQSEC1, IRAK1, KCNG1, KIF21B, KLHL26, LTBP4, MAP2K2, MAP3K14, MICAL1, MRC2, MTFP1, MTSS1, MYO19, MYO1G, OGDH, PDXK, PHYHIP, PIK3CD, PKN1, PLEKHA6, PLEKHF1, RAC2, RAPGEF1, RAVER1, RBM10, RILP, RIN3, RNASEH2C, RXRA, SCAP, SEPTIN9, SETD1B, SH3BP1, SH3BP2, SLC7A5, SYNE3, TBC1D10B, TBC1D8, TEDC1, TEF, TP73, WDR6, ZNF574
Column: abb1654_Data_file_S2.xlsx-Cluster_4_gene_list-Cluster_4
Caption: Data file S2

Genes (62): ACTN4, ADRA2C, AGFG2, AHNAK, AMBRA1, ANKRD6, ARRDC1, CHMP1A, CLTB, CORO1A, CORO1B, CSNK1D, DENND1C, DUSP6, EEF2K, ERCC2, FBXO44, GRK2, HERC2, IKZF1, IQSEC1, IRAK1, KCNG1, KIF21B, KLHL26, LTBP4, MAP2K2, MAP3K14, MICAL1, MRC2, MTFP1, MTSS1, MYO19, MYO1G, OGDH, PDXK, PHYHIP, PIK3CD, PKN1, PLEKHA6, PLEKHF1, RAC2, RAPGEF1, RAVER1, RBM10, RILP, RIN3, RNASEH2C, RXRA, SCAP, SETD1B, SH3BP1, SH3BP2, SLC7A5, SYNE3, TBC1D10B, TBC1D8, TEDC1, TEF, TP73, WDR6, ZNF574
Column: abb1654_Data_file_S2.xlsx-Cluster_4_gene_list-Unnamed_1
Caption: Data file S2

Genes (103): ABCA7, ACSL1, AGO4, ALPL, AQP9, B3GNT2, BCL6, BUD31, C5AR1, CBX4, CD14, CD302, CDA, CDC42EP3, CLEC4D, CLEC4E, CPPED1, CREB5, CTSZ, CXCL8, CXCR1, CXCR2, CXCR4, CYB5R4, DDX3X, DOCK5, DUSP1, EVI2B, FCGR3B, FGL2, FGR, FLOT2, FOLR3, FOS, FOSB, GCA, GPAT3, H3-3B, HLA-DRB1, HSPA6, ICAM3, ID1, IL1RN, IL2RG, JAML, JUNB, KDM6B, LAMTOR4, LILRA6, LILRB3, LITAF, LRRK2, LYZ, MCL1, MEGF9, MME, MMP9, MNDA, MOB3A, MPEG1, MSRB1, MTARC1, MTHFS, MXD1, MYADM, NAMPT, NCF2, NCF4, NEU1, NIBAN1, NUAK2, NUP214, PDE3B, PI3, PMAIP1, PNRC1, PRMT2IP, PROK2, PRRG4, PTGS2, PTPRE, PYCARD, QPCT, RASSF2, RBM47, RCN3, RGS2, S100P, SELL, SELPLG, SMAP2, STEAP4, SULT1B1, TDP2, TLE3, TLR1, TNFRSF10C, TNFRSF1A, TOPORS, TREM1, UBE2D1, ZDHHC18, ZFP36
Column: abb1654_Data_file_S2.xlsx-Cluster_5_gene_list-Cluster_5
Caption: Data file S2

Genes (99): ABCA7, ACSL1, AGO4, ALPL, AQP9, B3GNT2, BCL6, BUD31, C5AR1, CBX4, CD14, CD302, CDA, CDC42EP3, CLEC4D, CLEC4E, CPPED1, CREB5, CTSZ, CXCL8, CXCR1, CXCR2, CXCR4, CYB5R4, DDX3X, DOCK5, DUSP1, EVI2B, FGL2, FGR, FLOT2, FOLR3, FOS, FOSB, GCA, GPAT3, HLA-DRB1, HSPA6, ICAM3, IL1RN, IL2RG, JAML, JUNB, KDM6B, LAMTOR4, LILRA6, LILRB3, LITAF, LRRK2, LYZ, MCL1, MEGF9, MME, MMP9, MNDA, MOB3A, MPEG1, MSRB1, MTHFS, MXD1, MYADM, NAMPT, NCF2, NCF4, NEU1, NIBAN1, NUAK2, NUP214, PDE3B, PI3, PMAIP1, PNRC1, PRMT2IP, PROK2, PRRG4, PTGS2, PTPRE, PYCARD, QPCT, RASSF2, RBM47, RCN3, RGS2, S100P, SELL, SELPLG, SMAP2, STEAP4, SULT1B1, TDP2, TLE3, TLR1, TNFRSF10C, TNFRSF1A, TOPORS, TREM1, UBE2D1, ZDHHC18, ZFP36
Column: abb1654_Data_file_S2.xlsx-Cluster_5_gene_list-Unnamed_1
Caption: Data file S2

Genes (427): ABHD18, ABHD2, ACAP2, ACVR2A, ADAMTS6, AEBP2, ALG8, ANKAR, ANKRD12, ANLN, ANO2, APLF, APOOL, APPL2, ARHGAP10, ARMCX4, ARMCX6, ASPH, ASXL2, ATAD2, ATAD2B, ATF6, ATF7IP2, ATOSA, ATP5MJ, ATP6V0A1, ATP9B, ATXN10, ATXN2, AURKA, B2M, BAZ1A, BMAL2, BMPR2, BRAP, BRCA1, BRK1, BRWD1, BTBD10, C2CD5, C3orf52, CACHD1, CAMTA1, CBFA2T2, CCAR1, CCDC171, CCDC180, CCDC91, CCNB1, CCNYL1, CCSER1, CCZ1B, CD99L2, CDC14A, CDC42BPA, CDK14, CDK17, CDK8, CDKAL1, CENPI, CEP128, CEP350, CEP57L1, CEP70, CERS6, CHD6, CLASP2, CLNS1A, CNOT11, CNOT6L, COP1, CORO1C, CPLANE1, CSNK1G1, CSTF3, DAAM1, DAD1, DAP3, DCAF17, DCLK2, DCTD, DENND1B, DENND4A, DGKD, DGKI, DHX33, DMC1, DNA2, DNAAF11, DNAI4, DNAJC16, DNAJC3, DNAJC6, DNM1L, DNMT1, DPY19L1, DROSHA, DYNLL1, DYRK1A, EDEM3, EIF3J, EIF4E, EIF4G3, ELF2, EMC2, EMC3, EMSY, EPS15, ERI3, ERMARD, ERO1B, ESYT2, EXOC6B, EXOSC1, EYA3, EZH2, FAM13B, FAM185A, FAM216A, FANCC, FANCL, FBXL17, FBXL20, FBXO11, FCHO2, FCHSD2, FGD4, FIP1L1, FLACC1, FNBP4, FNIP1, FOCAD, FSD1L, FUNDC1, FUT8, FXYD1, GALK2, GCLM, GFPT1, GLCCI1, GLS, GNAQ, GOLGA1, GON4L, GOSR1, GPATCH2L, GPBP1, GSAP, GSK3B, GSR, GTF2A1L, H2BC9, HADHB, HDAC9, HERPUD2, HNRNPLL, HPS4, HSPE1-MOB4, ICA1, ID1, IFRD1, IFT80, INPP4B, INPP5A, INPP5B, IPCEF1, IRAG2, KHDC4, KIAA0319L, KLHDC10, KRT8, LARP1B, LARP4, LCA5, LCN2, LCORL, LMBR1, LPAR1, LRCH3, LRRFIP2, LZIC, MALL, MALRD1, MAN1A2, MAN2A1, MAP2K4, MAP4K3, MARCHF6, MAX, MBOAT2, MCF2L2, MED12L, MEMO1, METTL15, MFSD11, MFSD2A, MIER1, MIGA1, MITD1, MLLT10, MND1, MORC3, MPP7, MRPS35, MRS2, MTDH, N4BP2L2, NBAS, NDC1, NDST3, NDUFAF6, NF1, NFIB, NFX1, NLK, NOL10, NOMO1, NRDC, NRIP1, NUP35, NUP54, ORC4, OST4, PAK2, PAN3, PAPOLA, PARN, PCCA, PCGF6, PCMTD1, PCNT, PDK1, PDLIM5, PDSS1, PDXDC1, PHC3, PHF21A, PHF7, PIAS2, PIK3C3, PKD2, PLCB4, PLPBP, PMS1, PNN, POLE2, POLQ, POLR3G, PPHLN1, PRDM5, PRELID2, PRIM2, PRKCB, PRPSAP2, PRR11, PRRG1, PSEN1, PTK2, PTPRA, QKI, QTMAN, RAB3IP, RAB6A, RABGEF1, RAD23B, RANBP17, RANBP9, RAPGEF2, RASA1, RBM23, RBM33, RBM39, RBM5, RBX1, RCAN3, RELCH, REPS1, REPS2, RERE, RHBDD1, RHEB, RHOBTB3, RIC8B, RICTOR, RILPL1, RNF170, RNF216, RNF24, ROCK2, RPAP2, RSBN1L, RSF1, RSRC1, RTN4, RUNX1, RYK, SANBR, SAXO6, SBDS, SCAF8, SCAI, SCFD1, SCLT1, SCYL2, SDHAF2, SEC22A, SEC31A, SELENOI, SENP6, SGMS1, SHANK2, SKA3, SLAIN2, SLC11A2, SLC12A2, SLC15A4, SLC17A5, SLC20A2, SLC22A23, SLC25A43, SLC33A1, SLC38A9, SLC45A4, SLC60A2, SLC9A9, SLK, SLTM, SMARCA5, SMYD3, SNX22, SNX6, SPAST, SPATS2, SPIDR, SPNS1, SPPL3, SRBD1, ST6GAL2, ST7L, STAU2, STK3, STK39, STRN3, STT3B, STXBP5, SUV39H2, SUZ12, TADA2A, TAOK1, TAOK3, TASP1, TBC1D14, TBC1D23, TBC1D31, TBC1D9B, TBCK, TDRD3, TENT2, TIAM2, TIMMDC1, TLK2, TM7SF3, TMEM116, TMEM138, TMEM165, TMEM181, TMEM62, TMEM87A, TNFRSF11A, TOM1L1, TP53BP2, TPST1, TRIM24, TRIM37, TRNT1, TRPC1, TSLIG1, TSPAN15, TTC27, TTLL5, TUBGCP4, TYW1, UBAC2, UBAP2, UBE2C, UBE2F, UBE2K, UBE2Q2, UBE3A, UBN2, UBQLN1, UBR1, UBR5, UBXN7, UGGT1, UHRF2, UIMC1, UQCC1, USP33, USP48, UXS1, VAMP3, VIRMA, VPS37A, WDPCP, WDR33, WDR37, WDR7, XPO1, YEATS2, YES1, YY1AP1, ZBTB35, ZBTB49, ZC3H12C, ZC3H6, ZCCHC2, ZDHHC15, ZFAND6, ZFPM2, ZMYND8, ZNF236, ZNF292, ZNF346, ZNF577, ZNF66, ZWILCH
Column: abb1654_Data_file_S2.xlsx-Cluster_6_gene_list-Cluster_6
Caption: Data file S2

Genes (423): ABHD18, ABHD2, ACAP2, ACVR2A, ADAMTS6, AEBP2, ALG8, ANKAR, ANKRD12, ANLN, ANO2, APLF, APOOL, APPL2, ARHGAP10, ARMCX4, ARMCX6, ASPH, ASXL2, ATAD2, ATAD2B, ATF6, ATF7IP2, ATOSA, ATP5MJ, ATP6V0A1, ATP9B, ATXN10, ATXN2, AURKA, B2M, BAZ1A, BMAL2, BMPR2, BRAP, BRCA1, BRK1, BRWD1, BTBD10, C2CD5, C3orf52, CACHD1, CAMTA1, CBFA2T2, CCAR1, CCDC171, CCDC180, CCDC91, CCNB1, CCNYL1, CCSER1, CD99L2, CDC14A, CDC42BPA, CDK14, CDK17, CDK8, CDKAL1, CENPI, CEP128, CEP350, CEP57L1, CEP70, CERS6, CHD6, CLASP2, CLNS1A, CNOT11, CNOT6L, COP1, CORO1C, CPLANE1, CSNK1G1, CSTF3, DAAM1, DAD1, DAP3, DCAF17, DCLK2, DCTD, DENND1B, DENND4A, DGKD, DGKI, DHX33, DMC1, DNA2, DNAAF11, DNAI4, DNAJC16, DNAJC3, DNAJC6, DNM1L, DNMT1, DPY19L1, DROSHA, DYNLL1, DYRK1A, EDEM3, EIF3J, EIF4E, EIF4G3, ELF2, EMC2, EMC3, EMSY, EPS15, ERI3, ERMARD, ERO1B, ESYT2, EXOC6B, EXOSC1, EYA3, EZH2, FAM13B, FAM185A, FAM216A, FANCC, FANCL, FBXL17, FBXL20, FBXO11, FCHO2, FCHSD2, FGD4, FIP1L1, FLACC1, FNBP4, FNIP1, FOCAD, FSD1L, FUNDC1, FUT8, FXYD1, GALK2, GCLM, GFPT1, GLCCI1, GLS, GNAQ, GOLGA1, GON4L, GOSR1, GPATCH2L, GPBP1, GSAP, GSK3B, GSR, GTF2A1L, H2BC9, HADHB, HDAC9, HERPUD2, HNRNPLL, HPS4, HSPE1-MOB4, ICA1, IFRD1, IFT80, INPP4B, INPP5A, INPP5B, IPCEF1, IRAG2, KHDC4, KIAA0319L, KLHDC10, KRT8, LARP1B, LARP4, LCA5, LCN2, LCORL, LMBR1, LPAR1, LRCH3, LRRFIP2, LZIC, MALL, MALRD1, MAN1A2, MAN2A1, MAP2K4, MAP4K3, MAX, MBOAT2, MCF2L2, MED12L, MEMO1, METTL15, MFSD11, MFSD2A, MIER1, MIGA1, MITD1, MLLT10, MND1, MORC3, MPP7, MRPS35, MRS2, MTDH, N4BP2L2, NBAS, NDC1, NDST3, NDUFAF6, NF1, NFIB, NFX1, NLK, NOL10, NRDC, NRIP1, NUP35, NUP54, ORC4, OST4, PAK2, PAN3, PAPOLA, PARN, PCCA, PCGF6, PCMTD1, PCNT, PDK1, PDLIM5, PDSS1, PDXDC1, PHC3, PHF21A, PHF7, PIAS2, PIK3C3, PKD2, PLCB4, PLPBP, PMS1, PNN, POLE2, POLQ, POLR3G, PPHLN1, PRDM5, PRELID2, PRIM2, PRKCB, PRPSAP2, PRR11, PRRG1, PSEN1, PTK2, PTPRA, QKI, QTMAN, RAB3IP, RAB6A, RABGEF1, RAD23B, RANBP17, RANBP9, RAPGEF2, RASA1, RBM23, RBM33, RBM39, RBM5, RBX1, RCAN3, RELCH, REPS1, REPS2, RERE, RHBDD1, RHEB, RHOBTB3, RIC8B, RICTOR, RILPL1, RNF170, RNF216, RNF24, ROCK2, RPAP2, RSBN1L, RSF1, RSRC1, RTN4, RUNX1, RYK, SANBR, SAXO6, SBDS, SCAF8, SCAI, SCFD1, SCLT1, SCYL2, SDHAF2, SEC22A, SEC31A, SELENOI, SENP6, SGMS1, SHANK2, SKA3, SLAIN2, SLC11A2, SLC12A2, SLC15A4, SLC17A5, SLC20A2, SLC22A23, SLC25A43, SLC33A1, SLC38A9, SLC45A4, SLC60A2, SLC9A9, SLK, SLTM, SMARCA5, SMYD3, SNX22, SNX6, SPAST, SPATS2, SPIDR, SPNS1, SPPL3, SRBD1, ST6GAL2, ST7L, STAU2, STK3, STK39, STRN3, STT3B, STXBP5, SUV39H2, SUZ12, TADA2A, TAOK1, TAOK3, TASP1, TBC1D14, TBC1D23, TBC1D31, TBC1D9B, TBCK, TDRD3, TENT2, TIAM2, TIMMDC1, TLK2, TM7SF3, TMEM116, TMEM138, TMEM165, TMEM181, TMEM62, TMEM87A, TNFRSF11A, TOM1L1, TP53BP2, TPST1, TRIM24, TRIM37, TRNT1, TRPC1, TSLIG1, TSPAN15, TTC27, TTLL5, TUBGCP4, TYW1, UBAC2, UBAP2, UBE2C, UBE2F, UBE2K, UBE2Q2, UBE3A, UBN2, UBQLN1, UBR1, UBR5, UBXN7, UGGT1, UHRF2, UIMC1, UQCC1, USP33, USP48, UXS1, VAMP3, VIRMA, VPS37A, WDPCP, WDR33, WDR37, WDR7, XPO1, YEATS2, YES1, YY1AP1, ZBTB35, ZBTB49, ZC3H12C, ZC3H6, ZCCHC2, ZDHHC15, ZFAND6, ZFPM2, ZMYND8, ZNF236, ZNF292, ZNF346, ZNF577, ZNF66, ZWILCH
Column: abb1654_Data_file_S2.xlsx-Cluster_6_gene_list-Unnamed_1
Caption: Data file S2

Paper: PMC7821903 (part 1 of 4)
